Gene lists read by software from the paper's tables and supplementary files (Rummagene). Names were converted to human gene symbols, whatever the organism studied; row order is not kept.

Genes (602): ABCB4, ABCC6, ABCC9, ABHD6, ABITRAM, ACHE, ACSL4, ACTA2, ADAMTS14, ADAMTS15, ADCY2, ADCY5, ADGRB1, AGO2, AGO4, AGPAT4, AK9, AKAP5, ALG13, ALG14, ALOX5, ANAPC4, ANGPTL7, ANK3, ANKEF1, ANKRD10, ANKRD12, ANKUB1, ANO5, ANO9, AOX1, ARAP2, ARHGAP20, ARHGAP31, ARHGAP32, ARHGAP45, ARHGDIB, ARHGEF16, ARHGEF25, ARL5B, ARMH4, ARRB1, ASAH2B, ATAD3A, ATP1B2, ATP6V1H, ATP7A, B3GAT1, BACE2, BAD, BANK1, BBOF1, BBS12, BCL11B, BMP4, BNIPL, BOC, BOD1L1, BRME1, BTNL9, C11orf68, C15orf62, C19orf25, C19orf33, C2orf72, C3, C3orf38, CACNA2D2, CALCOCO1, CAMK2A, CAMK2B, CAMK2N1, CAPG, CARNS1, CATSPERT, CAV1, CBFA2T3, CBFB, CBS, CCDC106, CCDC121, CCDC175, CCDC181, CCDC85B, CCL26, CCN5, CCNB3, CCNL1, CCZ1, CD163L1, CD180, CD70, CD83, CD99, CDA, CDC23, CDC50A, CDO1, CEBPD, CEP20, CEP97, CFAP144, CFAP418, CFAP44, CFAP52, CFAP58, CFAP74, CHIC1, CHMP4C, CHRNA3, CHST9, CHUK, CISH, CITED1, CLCN4, CLIP1, CLN5, CPA4, CPEB4, CPLX1, CPLX2, CPNE4, CREBRF, CRY1, CSKMT, CSMD3, CST6, CXCL14, CXXC4, CYP11A1, CYP4F11, DACH1, DCAF15, DCBLD1, DCPH1, DDX43, DEFB124, DENND2A, DERA, DES, DGKB, DGKG, DHRS3, DKC1, DKK3, DMGDH, DNAJC28, DNAJC4, DOCK9, DOK5, DRAM2, DUSP11, DYRK3, DYSF, EBF1, EFCAB7, EFHD1, EFNA1, EGR1, ELFN1, ELK4, ELOVL1, ENTREP2, ERLEC1, ESM1, ETNK1, EXOC3L4, EXOC6, F2R, FAAH2, FAAP100, FAM169A, FBL, FBXO32, FBXW10, FBXW11, FBXW4, FBXW5, FGD5, FGF18, FHIT, FHL2, FHOD1, FIBP, FJX1, FLRT1, FNDC3A, FNDC5, FOLH1, FOXA2, FOXD1, FOXS1, FREM2, FRMD4B, FRY, FUCA1, FYCO1, GABBR2, GALNT15, GALNT16, GATA2, GBP3, GCGR, GCH1, GDF15, GDPD1, GGH, GIP, GJA1, GLB1L3, GOLGA5, GOLGA7, GOLGB1, GOLT1A, GPC1, GPR137B, GPR137C, GPR75-ASB3, GPRC5C, GRWD1, GSDMA, GULP1, HACE1, HAGHL, HAPLN1, HDAC9, HELZ, HGD, HMGCS2, HNRNPH2, HOXA13, HOXB3, HOXC11, HOXC13, HSPBP1, HTRA1, ICAM3, IDS, IFIT2, IFNGR1, IFT172, IFT81, IGF2, IGSF9, ILDR2, IMPA1, INHBB, INSYN2A, IQSEC3, IRF2BPL, IRF8, IRS1, ISOC2, ITGAL, ITGB8, ITM2B, JAK2, JKAMP, KBTBD2, KCNA1, KCNB2, KCNIP1, KCNQ3, KCTD12, KIDINS220, KLF10, KLF11, KLHL12, KLK6, KNDC1, KREMEN2, KRT222, KRT4, KRT7, KRT81, KRT9, KRTAP2-3, LAMA2, LAMC3, LARGE2, LBH, LCMT2, LCOR, LGI3, LHX2, LHX4, LIG4, LIMD2, LMBRD1, LMF1, LMNTD1, LMO7, LRCH2, LRRC2, LRRC20, LRRC3, LYPLAL1, LYSMD3, LZTFL1, MACROD1, MAFF, MAFG, MAP1LC3B, MARVELD3, MATK, MB, MDGA1, MDGA2, ME1, MED30, METRN, METTL26, MFAP5, MFSD1, MICU2, MMD2, MMP12, MMP19, MMP3, MN1, MORF4L1, MORN2, MOSPD1, MPST, MRM1, MROH8, MTUS2, MUC2, MVD, MYEOV, MYL12A, MYL2, MYO10, NAP1L3, NAP1L5, NDUFS7, NECAP1, NEDD4L, NEFH, NEK3, NEU4, NFATC1, NGFR, NIBAN2, NID1, NIM1K, NME3, NNMT, NOG, NOS1, NOSTRIN, NPFFR2, NPIPB5, NRP1, NSF, NSMF, NTF3, NTHL1, NUAK2, NUDT9, NUP62CL, NXT2, ONECUT2, ONECUT3, OPRL1, OSBPL10, OSCAR, OXTR, P2RX1, PAFAH1B3, PAPPA2, PARD6B, PARP14, PDCD1, PDCD6IP, PDE4D, PDGFA, PDGFB, PDK4, PDZD4, PEAR1, PELI1, PELI2, PGBD5, PGM2, PHACTR1, PHF2, PI16, PIEZO2, PIK3C3, PIM2, PIP5K1B, PIWIL2, PKP3, PLA2G4C, PLAGL2, PLAUR, PLEKHF2, PLPP3, PNCK, POC1A, POLR1G, POLR2I, PPARG, PPARGC1B, PPP1R15A, PPP1R3D, PPWD1, PRELID2, PRKAA2, PRKCD, PROS1, PROX1, PRPF39, PRR35, PRSS51, PSAPL1, PTGFR, PTGS2, PTH1R, PXDC1, PYCR1, PYCR3, RAB20, RAB24, RAB3IL1, RAI2, RALGAPB, RARRES2, RASL10B, RBM24, RBMX, RCHY1, RENBP, RETREG1, RFX8, RGS2, RGS4, RIMS1, RIN1, RIPPLY3, RNF146, RNF150, RNF180, RNF182, RNF6, RNPEP, ROBO2, RRAD, RTN1, RYK, SACM1L, SAMTOR, SCEL, SCGB2B2, SDC1, SDF2L1, SEC62, SEMA3F, SERPINF1, SETDB2, SFMBT2, SFN, SFTPC, SFXN2, SGSH, SGSM1, SHC3, SHOC1, SHOX2, SLAMF7, SLC16A12, SLC16A13, SLC16A3, SLC16A5, SLC17A5, SLC24A3, SLC25A19, SLC25A46, SLC26A11, SLC27A5, SLC30A3, SLC36A4, SLC39A8, SLC44A3, SLC45A3, SLC8A2, SLFN12L, SMAD9, SMIM14, SMYD5, SNAP91, SNED1, SNTB1, SNX9, SORCS1, SORCS2, SOX8, SOX9, SPAG1, SPATA2, SPATA9, SRM, SSBP2, STARD5, STK32A, STK33, STUB1, STXBP3, SYDE2, SYNE1, TBL1X, TCEAL5, TCERG1L, TCHH, TCP11L2, TCTN2, TENM2, THAP10, THBS1, THBS4, TIGD5, TIGD7, TLCD1, TLE1, TMCC2, TMED5, TMEM121B, TMEM140, TMEM230, TMEM37, TMEM59, TMEM71, TMOD1, TNFSF15, TNNI1, TNNT2, TNS1, TP53TG3D, TPD52L1, TRDMT1, TRIB2, TRIM17, TRIM22, TRIM52, TRIML2, TRIP11, TRMT10A, TSPAN3, TSPAN31, TTC14, TTC21A, TTLL9, TUBA3C, TUBB4B, TUBB6, UACA, UNCX, UQCC3, VAMP1, VANGL2, VGF, VGLL2, VIPR1, VIPR2, VSTM2B, VWDE, WASHC3, WDR19, WDR26, WHRN, WIPF3, WNT10A, WNT7B, XAGE5, XKR3, XRCC3, ZC3H3, ZDBF2, ZDHHC21, ZDHHC22, ZMYND19, ZNF135, ZNF155, ZNF165, ZNF175, ZNF235, ZNF277, ZNF404, ZNF518B, ZNF554, ZNF572, ZNF608, ZNF703, ZNF770, ZNF804A, ZNF805, ZNF835, ZNF839, ZSWIM4, ZXDA, ZXDB
Column: media-2.txt--Gene_name

Genes (594): ABCB4, ABCC6, ABCC9, ABHD6, ABITRAM, ACHE, ACSL4, ACTA2, ADAMTS14, ADAMTS15, ADCY2, ADCY5, ADGRB1, AGO4, AGPAT4, AK9, AKAP5, ALG13, ALG14, ALOX5, ANAPC4, ANGPTL7, ANK3, ANKEF1, ANKRD10, ANKRD12, ANKUB1, ANO5, ANO9, AOX1, ARAP2, ARHGAP20, ARHGAP31, ARHGAP32, ARHGAP45, ARHGDIB, ARHGEF16, ARHGEF25, ARL5B, ARMH4, ARRB1, ASAH2B, ATAD3A, ATP1B2, ATP6V1H, ATP7A, B3GAT1, BACE2, BAD, BANK1, BBOF1, BBS12, BCL11B, BMP4, BNIPL, BOC, BOD1L1, BRME1, BTNL9, C11orf68, C15orf62, C19orf25, C19orf33, C2orf72, C3, C3orf38, CACNA2D2, CALCOCO1, CAMK2A, CAMK2B, CAMK2N1, CAPG, CARNS1, CATSPERT, CAV1, CBFA2T3, CBFB, CBS, CCDC106, CCDC121, CCDC175, CCDC181, CCDC85B, CCL26, CCN5, CCNB3, CCNL1, CCZ1, CD163L1, CD180, CD70, CD83, CD99, CDA, CDC23, CDC50A, CDO1, CEBPD, CEP20, CEP97, CFAP144, CFAP418, CFAP44, CFAP52, CFAP58, CFAP74, CHIC1, CHMP4C, CHRNA3, CHST9, CHUK, CISH, CITED1, CLCN4, CLIP1, CLN5, CPA4, CPEB4, CPLX1, CPLX2, CPNE4, CREBRF, CRY1, CSKMT, CSMD3, CST6, CXCL14, CXXC4, CYP11A1, CYP4F11, DCAF15, DCBLD1, DCPH1, DDX43, DEFB124, DENND2A, DERA, DES, DGKB, DGKG, DHRS3, DKC1, DKK3, DMGDH, DNAJC28, DNAJC4, DOCK9, DOK5, DRAM2, DUSP11, DYRK3, DYSF, EBF1, EFCAB7, EFHD1, EFL1, EFNA1, EGR1, ELFN1, ELK4, ELOVL1, ENTREP2, ERLEC1, ESM1, ETNK1, EXOC3L4, EXOC6, F2R, FAAH2, FAAP100, FAM169A, FBL, FBXO32, FBXW10, FBXW11, FBXW4, FBXW5, FGD5, FGF18, FHIT, FHL2, FHOD1, FIBP, FJX1, FLRT1, FNDC3A, FNDC5, FOLH1, FOXA2, FOXD1, FOXS1, FREM2, FRMD4B, FRY, FUCA1, FYCO1, GABBR2, GALNT15, GALNT16, GATA2, GBP3, GCGR, GCH1, GDF15, GDPD1, GGH, GIP, GJA1, GLB1L3, GOLGA5, GOLGA7, GOLGB1, GOLT1A, GPC1, GPR137B, GPR137C, GPRC5C, GRWD1, GSDMA, GULP1, HACE1, HAGHL, HAPLN1, HDAC9, HELZ, HGD, HMGCS2, HNRNPH2, HOXA13, HOXB3, HOXC11, HOXC13, HSPBP1, HTRA1, ICAM3, IDS, IFIT2, IFNGR1, IFT172, IFT81, IGF2, IGSF9, ILDR2, IMPA1, INHBB, INSYN2A, IQSEC3, IRF2BPL, IRF8, IRS1, ISOC2, ITGAL, ITGB8, ITM2B, JAK2, JKAMP, KBTBD2, KCNA1, KCNB2, KCNIP1, KCNQ3, KCTD12, KIDINS220, KLF10, KLF11, KLHL12, KLK6, KNDC1, KREMEN2, KRT4, KRT7, KRT81, KRT9, KRTAP2-3, LAMA2, LAMC3, LARGE2, LBH, LCMT2, LGI3, LHX2, LHX4, LIG4, LIMD2, LMBRD1, LMF1, LMNTD1, LMO7, LORICRIN, LRCH2, LRRC2, LRRC20, LRRC3, LYPLAL1, LYSMD3, LZTFL1, MACROD1, MAFF, MAFG, MAP1LC3B, MARCHF1, MARVELD3, MATK, MB, MDGA1, MDGA2, ME1, MED30, METRN, METTL26, MFAP5, MFSD1, MICU2, MMD2, MMP19, MMP3, MN1, MORF4L1, MORN2, MOSPD1, MPST, MROH8, MTUS2, MUC2, MVD, MYEOV, MYL12A, MYL2, MYO10, NAP1L3, NAP1L5, NDUFS7, NECAP1, NEDD4L, NEFH, NEK3, NEU4, NFATC1, NGFR, NIBAN2, NID1, NIM1K, NME3, NNMT, NOG, NOS1, NOSTRIN, NPFFR2, NPIPB5, NRP1, NSF, NSMF, NTF3, NTHL1, NUAK2, NUDT9, NUP62CL, NXT2, ONECUT2, ONECUT3, OPRL1, OSBPL10, OSCAR, OXTR, P2RX1, PAFAH1B3, PAPPA2, PARD6B, PARP14, PDCD1, PDCD6IP, PDE4D, PDGFA, PDGFB, PDK4, PDZD4, PEAR1, PELI1, PELI2, PGBD5, PGM2, PHACTR1, PHF2, PI16, PIEZO2, PIK3C3, PIM2, PIP5K1B, PIWIL2, PKP3, PLA2G4C, PLAGL2, PLAUR, PLEKHF2, PLPP3, PNCK, POC1A, POLR1G, POLR2I, PPARG, PPARGC1B, PPP1R15A, PPP1R3D, PPWD1, PRKAA2, PRKCD, PROS1, PROX1, PRPF39, PRR35, PRSS51, PSAPL1, PTGFR, PTGS2, PTH1R, PXDC1, PYCR1, PYCR3, RAB20, RAB24, RAB3IL1, RAI2, RALGAPB, RARRES2, RBM24, RBMX, RCHY1, RENBP, RETREG1, RFX8, RGS2, RGS4, RIMS1, RIN1, RIPPLY3, RNF146, RNF150, RNF180, RNF182, RNF6, RNPEP, ROBO2, RRAD, RTN1, RYK, SACM1L, SAMTOR, SCEL, SCGB2B2, SDC1, SDF2L1, SEC62, SEMA3F, SERPINF1, SETDB2, SFMBT2, SFN, SFTPC, SFXN2, SGSH, SGSM1, SHC3, SHOC1, SHOX2, SLAMF7, SLC16A12, SLC16A13, SLC16A3, SLC16A5, SLC17A5, SLC24A3, SLC25A19, SLC25A46, SLC26A11, SLC27A5, SLC30A3, SLC36A4, SLC39A8, SLC44A3, SLC45A3, SLC8A2, SLFN12L, SMAD9, SMIM14, SMYD5, SNAP91, SNED1, SNTB1, SNX9, SORCS1, SORCS2, SOX8, SOX9, SPAG1, SPATA2, SRM, SSBP2, STARD5, STK32A, STK33, STUB1, STXBP3, SYDE2, SYNE1, TBL1X, TCEAL5, TCERG1L, TCHH, TCP11L2, TCTN2, TENM2, THAP10, THBS1, THBS4, TIGD5, TIGD7, TLCD1, TLE1, TMCC2, TMED5, TMEM121B, TMEM140, TMEM230, TMEM37, TMEM59, TMEM71, TMOD1, TNFSF15, TNNI1, TNNT2, TNS1, TP53TG3D, TPD52L1, TRDMT1, TRIB2, TRIM17, TRIM22, TRIM52, TRIML2, TRIP11, TRMT10A, TSPAN3, TSPAN31, TTC14, TTC21A, TTLL9, TUBA3C, TUBB4B, TUBB6, UACA, UNCX, UQCC3, VAMP1, VANGL2, VGF, VGLL2, VIPR1, VIPR2, VSTM2B, VWDE, WASHC3, WDR19, WDR26, WHRN, WIPF3, WNT10A, WNT7B, XAGE5, XKR3, XRCC3, ZC3H3, ZDBF2, ZDHHC21, ZDHHC22, ZMYND19, ZNF135, ZNF155, ZNF165, ZNF175, ZNF235, ZNF277, ZNF404, ZNF518B, ZNF554, ZNF572, ZNF608, ZNF703, ZNF770, ZNF804A, ZNF835, ZNF839, ZSWIM4, ZXDA, ZXDB
Column: media-2.txt--Gene_id

Genes (1109): AACS, ABCA7, ABCB4, ABCC4, ABCC6, ABR, ACHE, ACSL4, ACTG1, ACVR1, ADAMTS13, ADAMTS19, ADAMTSL2, ADAP1, ADCY3, ADGRA1, ADGRB1, ADSS1, AEBP2, AGAP1, AGAP3, AGFG2, AGO2, AGRN, AHRR, AIG1, AK3, AKIRIN1, AKT3, ALDH3A2, ALKAL2, ALOX5, ALPP, AMOTL2, ANGEL1, ANGPTL4, ANK1, ANKEF1, ANKH, ANKRD11, ANKRD28, ANKRD50, ANO7, ANO9, ANP32A, ANXA8L1, APH1B, APLP2, APOBEC3A_B, APOLD1, ARAP2, ARHGAP23, ARHGAP28, ARHGAP31, ARHGAP32, ARHGEF10, ARHGEF12, ARHGEF16, ARHGEF4, ARMH4, ARPC4, ARRDC1, ARSB, ASB13, ASH1L, ASPG, ASPSCR1, ATF1, ATG12, ATOSA, ATP11A, ATP11B, ATP1B1, ATP5PD, ATRNL1, ATXN2, ATXN3, ATXN7L1, ATXN7L2, AUTS2, AVPI1, AXIN2, AXL, AZIN1, B4GALNT3, BAIAP2, BAIAP3, BAP1, BBC3, BCL11B, BCL9, BCOR, BEGAIN, BHLHA9, BHLHE23, BHLHE40, BHLHE41, BICC1, BLM, BLMH, BMI1, BMP7, BMPR1A, BPTF, BRAF, BRD3OS, BTG1, BZW1, C11orf91, C14orf180, C16orf82, C16orf95, C1QL4, C1QTNF12, C1QTNF8, C2CD5, C4orf51, C9orf50, C9orf72, CA11, CACFD1, CACNA1H, CACNA2D1, CACNB1, CACNB3, CACNB4, CADM1, CAMK1D, CAMK2A, CAMK2B, CAMK2N2, CAMK4, CAMSAP1, CAMSAP3, CARD10, CARM1, CARMIL2, CARNMT1, CASP9, CASZ1, CAVIN1, CBFA2T3, CBFB, CBX3, CBX7, CBX8, CCAR2, CCDC106, CCDC57, CCDC69, CCDC88A, CCL25, CCL27, CCN1, CCND3, CCNI, CCNY, CCSAP, CD276, CD300A, CD300LB, CD300LG, CD63, CD83, CDC16, CDC42BPB, CDC42EP1, CDH23, CDH24, CDH4, CDK13, CDK14, CDK17, CDK19, CDKN1A, CEBPB, CEBPD, CEL, CELF2, CEMIP2, CEP170B, CEP19, CEP72, CEP95, CERK, CFAP126, CFAP144, CFAP46, CHAMP1, CHD3, CHD4, CHIC2, CHMP6, CHRNA4, CHRNA7, CHRNB4, CHST14, CHST9, CISD3, CLCF1, CLDN9, CLIC4, CLIP4, CLTCL1, CMIP, CMTM3, CMTM7, CNN2, CNN3, CNOT3, CNTFR, COBL, COG1, COL18A1, COL23A1, COL5A3, COLEC11, COMP, COPRS, COPS7B, COQ8A, CORO1C, CORO2B, CPLX1, CPLX3, CPN2, CPNE3, CPT1A, CRACDL, CRB1, CRCP, CREB3L3, CREBBP, CRELD2, CREM, CRIP2, CROCC, CRTC3, CSF1, CSF3R, CSNK1D, CSNK1G3, CST6, CTBP2, CTNNA1, CTNNA2, CTSB, CTXN1, CUL3, CXADR, CXXC4, CXXC5, CYP4F11, CYS1, DAB2IP, DAP, DBNDD2, DCAKD, DCLK2, DCUN1D4, DDX18, DDX20, DERL3, DES, DGKH, DHRS13, DIDO1, DIP2A, DIPK1A, DISC1, DKK3, DLG5, DLGAP3, DLGAP4, DMBX1, DMTN, DNAAF9, DNAH17, DNAJB8, DNMT3A, DNMT3B, DNPEP, DOK1, DOK5, DOT1L, DPF1, DPY19L1, DRAP1, DRC8, DSE, DSTYK, DTNA, DTNB, DUSP16, DUSP9, DYRK1A, E2F3, ECHDC3, ECI2, EDN2, EEF2KMT, EEIG1, EFEMP2, EFHD1, EGLN1, EGR3, EGR4, EHBP1L1, ELFN1, ELK4, EMX2, EN2, ENAH, ENTPD6, ENTR1, EPC2, EPHA8, EPHB1, EPM2AIP1, EPS15, EPS8L2, ERBIN, ERF, ERG, ERICH1, ERICH6, ERO1A, ESPNL, ESRRA, ETV4, EVA1C, EVL, EXD3, EXOC3L4, EXOC6, F3, F7, FAAP20, FAF1, FAM114A1, FAM153A, FAM174C, FAM178B, FAM20B, FAM53A, FAXC, FBRSL1, FBXO11, FBXO17, FBXO33, FBXO34, FBXW11, FBXW5, FBXW8, FCHSD2, FERMT2, FGD1, FGD5, FGFRL1, FIGNL2, FJX1, FKBP5, FMNL3, FNDC3A, FNDC5, FOS, FOSL2, FOXA2, FOXA3, FOXD1, FOXG1, FOXI2, FOXL1, FOXN2, FOXO1, FOXP4, FRMD1, FRMPD2, FST, FTH1, FXYD7, G6PC3, GADD45B, GALNT2, GALNT9, GAREM1, GAREM2, GAS6, GATAD2B, GATD1, GCLC, GDF15, GDF7, GGT5, GGTLC2, GINS2, GJA3, GKAP1, GLRX3, GLT1D1, GNAS, GNB1, GNPNAT1, GOLGA7B, GPC1, GPIHBP1, GPR137C, GPR157, GPR84, GRAPL, GRB10, GRB14, GRHL1, GRHL3, GRM2, GSAP, GSDMA, GSE1, GSG1, GSG1L, GSN, GTF2E2, GTF2IRD1, H3-3A, HACD1, HADHB, HAUS7, HDAC5, HECTD2, HELZ, HES1, HES4, HEXIM1, HEY1, HIBADH, HIVEP1, HMGA1, HMGB1, HMGN2, HNRNPD, HOMER2, HOOK2, HOXB3, HOXB9, HOXD8, HR, HRH1, HS3ST6, HS6ST1, HSPG2, IBA57, ICMT, IER3IP1, IER5, IFITM10, IFNGR2, IFT88, IGF1R, IGF2, IGF2BP2, IGFBP5, IGLL1, IL17D, IL2RB, ILF3, INAFM1, INF2, ING2, INPP5A, INSYN2A, INTS10, IQSEC1, IQSEC3, IRS1, IRX4, ISM1, ITGB1, ITPK1, JADE1, JADE3, JARID2, JDP2, JPH3, JRK, JUNB, KAT6A, KAT6B, KATNB1, KBTBD11, KBTBD2, KCMF1, KCNC1, KCND3, KCNMB3, KCNMB4, KCNN1, KCNQ1, KCNQ3, KCTD11, KCTD7, KCTD9, KDM2A, KDR, KIAA0232, KIF26A, KIF26B, KIFC3, KISS1R, KLF10, KLF11, KLF13, KLF16, KLF3, KLF6, KLF9, KLHDC9, KLHL21, KLHL26, KLHL32, KLHL40, KLHL5, KLK13, KMT2A, KNDC1, KNG1, KRAS, KREMEN2, KRT8, KRT80, KSR2, LAMA5, LAMC1, LARP1, LBH, LBP, LFNG, LGALS1, LHX4, LINGO1, LMF1, LMNA, LMO4, LRFN4, LRP5, LRRC27, LRRC4C, LRRC7, LRRC73, LRRC8B, LSM14B, LTBP3, LTBP4, LY6D, LY6E, LYRM9, LYSMD3, LZTS2, MACIR, MAFA, MAN1A2, MANF, MAP3K1, MAP3K20, MAP4K4, MARVELD3, MATR3, MAZ, MB, MB21D2, MBLAC2, MBOAT2, MCFD2, MDGA1, MDM4, ME1, MED22, MED6, MEF2A, MEF2D, MEMO1, MEPCE, METRNL, METTL25B, METTL26, METTL9, MEX3B, MGMT, MIA3, MIB1, MICAL1, MICALL2, MIDN, MIER2, MINAR1, MKI67, MLLT10, MLLT6, MMD2, MMP16, MNT, MOB3A, MORF4L1, MPDZ, MPP3, MRPL15, MSI2, MSL1, MSL3, MSRB2, MTA3, MTCP1, MTUS1, MUC2, MYADM, MYBPC3, MYEOV, MYO1C, MYO1D, MYO7B, MYOZ3, N4BP3, NAB1, NAB2, NACC1, NAMPT, NANOS1, NAPB, NATD1, NCAM2, NCAPH2, NCOA2, NCS1, NDST1, NEDD4L, NELFB, NEMP2, NEO1, NEURL1, NFATC1, NFIB, NHERF2, NINJ1, NIPA1, NISCH, NKTR, NME1-NME2, NOG, NOL4L, NOP53, NOPCHAP1, NOVA1, NPAS3, NPEPPS, NPRL3, NPTN, NR1D2, NR2F2, NR2F6, NR3C1, NR3C2, NR4A1, NR4A3, NRCAM, NRG2, NSDHL, NT5C2, NT5DC3, NTNG2, NUCKS1, NUDT14, NUMB, NUP210, NXNL2, NXPH3, OBP2A, ODC1, OGFR, OLFM2, ONECUT2, ONECUT3, OPTC, OTUB1, OTUD1, P3H3, P4HTM, PABPN1L, PACS1, PAK1, PALD1, PALM, PANK2, PAPOLG, PARD3, PARD6G, PARP14, PARVA, PATJ, PATZ1, PAX2, PAXX, PBX3, PC, PCBP2, PCNX1, PCSK2, PDCD1, PDE10A, PDE6B, PDK2, PDP1, PDP2, PDZD4, PELI2, PER3, PFN2, PGBD5, PGGHG, PGPEP1L, PHF13, PHF19, PHF2, PHF21B, PHLDB1, PI4KA, PID1, PIK3CA, PIK3R4, PIM1, PIM3, PITPNM1, PITX1, PKDCC, PKNOX1, PLAAT1, PLAG1, PLCD1, PLCH2, PLD5, PLEC, PLEKHA7, PLEKHG4B, PLEKHO1, PLEKHO2, PLPP4, PLXNA1, PLXNB2, PMEPA1, PMFBP1, PNCK, POGZ, POLR2J, POU6F1, PPARG, PPM1A, PPM1E, PPP1CA, PPP1CC, PPP1R1B, PPP1R3E, PPP3CA, PPP3CB, PPP3R1, PRDM5, PRELID3A, PREX1, PRICKLE4, PRKAA1, PRKAR1A, PRKCE, PRKRA, PROC, PROSER2, PROZ, PRR12, PRR5, PRR5L, PRRC2B, PRSS27, PRSS38, PRTN3, PSD, PSD3, PSD4, PSIP1, PSMD7, PTBP1, PTBP3, PTCH1, PTGES2, PTK7, PTMA, PTPN12, PTPRQ, PWWP2B, PXDC1, PXDN, PXN, QSER1, QSOX1, QSOX2, RAB20, RAB43, RAB8A, RABAC1, RABGAP1L, RAP1A, RARG, RASA3, RASA4, RASGRF1, RASGRP2, RBFA, RBM27, RBMS1, RCAN2, RCOR1, RCOR3, RECQL4, REEP3, REV1, RFLNA, RFX1, RGS9, RHBDD2, RHOC, RIMS1, RIN2, RINL, RNF19A, RNF214, RNF4, RNPEPL1, ROCK2, RRAGC, RRAS, RREB1, RTL6, RXRA, SALL3, SAMD1, SAMD11, SAP130, SATB1, SBNO1, SBNO2, SCARB1, SCCPDH, SCGB3A1, SCMH1, SCN8A, SDC3, SEC14L1, SEC61G, SEMA3B, SEMA3F, SEMA5A, SENP7, SERTAD1, SERTAD2, SERTAD4, SET, SF1, SFMBT2, SGPL1, SH3GL1, SH3TC1, SHANK3, SHKBP1, SHOX2, SIAH1, SIGIRR, SIK2, SIM2, SIN3A, SIRT1, SIRT3, SKI, SKIDA1, SKIL, SLC17A5, SLC19A1, SLC1A6, SLC22A23, SLC22A31, SLC24A3, SLC2A10, SLC35F5, SLC38A2, SLC39A13, SLC47A1, SLC4A2, SLC52A3, SLC6A15, SLC8A2, SLCO3A1, SMAD2, SMAD3, SMARCA4, SMARCD3, SMIM14, SMIM24, SMOC2, SMPD1, SMURF2, SMYD2, SNAI1, SNAPC2, SNX12, SNX30, SNX8, SNX9, SOCS5, SOX1, SOX12, SOX2, SOX8, SP1, SP3, SPAST, SPATA19, SPEG, SPHK1, SPIN1, SPOPL, SPRED1, SPRY2, SPRY4, SPSB1, SPTBN4, SRCIN1, SRMS, SRXN1, SSBP2, SSBP4, SSTR3, ST6GALNAC6, STAG1, STAU1, STMN3, STON1-GTF2A1L, STRN, SUMO3, SUPT7L, SUSD2, SUSD4, SYDE2, SYN3, SYNCRIP, TACC1, TACR2, TAF1B, TAFA5, TANC2, TAS1R2, TAT, TBC1D22A, TBCD, TBKBP1, TBL1XR1, TCF7L2, TCP11L2, TDRD3, TDRD5, TECPR1, TENT4A, TFAP4, TGFB1, THBS2, THRB, TIGD2, TIMM44, TLE5, TLK2, TMCC1, TMEM121, TMEM121B, TMEM132E, TMEM150B, TMEM160, TMEM161B, TMEM182, TMEM187, TMEM201, TMEM242, TMEM250, TMEM263, TMEM63C, TNFRSF13C, TNFRSF18, TNFRSF6B, TNK2, TNNT1, TNRC18, TNS3, TOP6BL, TPD52L1, TPM4, TRABD, TRADD, TRAM2, TRAPPC3, TRAPPC8, TRIB1, TRIM3, TRIM52, TRIOBP, TRNP1, TSC22D1, TSHZ3, TSPAN4, TSR3, TTC16, TTC34, TTLL12, TTYH1, TUB, TUT4, TWSG1, TXLNA, TYK2, UACA, UBC, UBE2E1, UBE2E3, UBE2K, UBE2Q1, UBE2Q2, UBL4A, UBP1, UBQLN4, UBTF, UBXN6, ULK3, UNC13A, UNCX, UPK3A, USF3, USH1G, USP12, USP25, USP3, USP34, USP51, VASN, VASP, VDAC2, VEGFA, VEGFB, VGF, VWA2, VWA5B2, WDR6, WNT3, WRNIP1, WTIP, WWC3, YES1, YWHAB, YWHAH, YWHAQ, YWHAZ, ZBTB2, ZBTB25, ZBTB37, ZBTB7A, ZBTB7B, ZC3H18, ZC3H4, ZCCHC24, ZDHHC17, ZDHHC2, ZDHHC21, ZDHHC7, ZFAND2A, ZFAND3, ZFAND6, ZFHX2, ZFTA, ZG16B, ZKSCAN2, ZNF114, ZNF148, ZNF213, ZNF219, ZNF341, ZNF367, ZNF395, ZNF423, ZNF469, ZNF48, ZNF480, ZNF512B, ZNF516, ZNF517, ZNF524, ZNF592, ZNF641, ZNF652, ZNF653, ZNF667, ZNF768, ZNF787, ZNF827, ZNF846, ZNRF1, ZSWIM6, ZXDA, ZXDC, ZYX
Column: media-3.txt--Nearest_GeneName

Genes (374): A2M, ABL1, ACADVL, ACHE, ACTB, ACVR1, ADAM17, ADGRL2, AIMP1, AK3, ALDH3A2, ALDH6A1, ALG10, ALG10B, ALG14, ANO3, ANO5, AP5S1, APOD, APRT, ARHGEF18, ARL6IP6, ARRB2, ASB13, ATP5PD, ATXN3, AVPI1, AZIN1, B4GALT6, BAGE, BBS10, BHLHE40, BMPER, BNIP2, BTBD19, BZW1, C1QTNF2, C4orf51, C6, C8orf33, C9orf152, CACFD1, CAND1, CAPZA3, CARM1, CARNMT1, CARTPT, CASP9, CBLB, CBX7, CCDC200, CCDC9, CCL27, CCNL1, CCNT1, CD300LG, CDK15, CDKN1A, CDS1, CEBPD, CENPC, CEP19, CERS4, CHIT1, CHRAC1, CHSY3, CISH, CLTC, CMKLR1, CNKSR3, CNOT3, COG1, COL11A1, COL1A1, COL21A1, COL23A1, COL25A1, COL6A3, COQ8B, CPSF1, CREBRF, CROCC, CSMD3, CTNNBIP1, CTTN, CWH43, DCAF11, DCC, DGCR6, DHDH, DNAJC27, DNPEP, DOT1L, DRC8, DUSP22, EBLN2, EGLN2, EGLN3, EGR1, EMB, EMC2, ENOX1, EPHA10, EPHA3, EPS15L1, ERI2, EXTL2, FAM153A, FAP, FBXO46, FCHO2, FKBP5, FLRT2, FOS, FOXO3, FZD7, GABRA2, GADD45B, GAREM1, GAS2, GDPD4, GGT5, GM2A, GOT2, GPR146, GRAP, GRAPL, GRIK2, GSDMA, H6PD, HAS2, HEXIM1, HNRNPD, HP1BP3, HSPA8, HTR1B, IDO2, IER2, IFI16, IFT140, IGF1, IL16, IMPDH2, IMPG1, INAFM1, ING5, INPP5F, INTS4, IQGAP1, IREB2, IRF1, JCAD, JUNB, KCNA4, KCNMA1, KCNQ5, KCNV1, KDM1A, KDM2A, KDM4B, KHDRBS2, KIAA2013, KLF10, KLF16, KLF9, KRT6A, LAMA3, LAMB1, LCORL, LDLR, LIFR, LIMK1, LMNA, LMO4, LONRF2, LPP, LRMDA, LRP3, LRRC27, MAD2L1, MAF, MAMDC2, MAPK10, MAT2B, MATN2, MBL2, MECOM, MED13L, MEPCE, METTL24, METTL25, MFN2, MFSD1, MGMT, MIDN, MINK1, MKI67, MLLT10, MRPL51, MRPL54, NABP1, NBN, NBPF11, NCOA2, NDEL1, NFIA, NFIB, NISCH, NKTR, NNMT, NOP56, NOPCHAP1, NOX4, NUMBL, NWD1, NXN, NXPH3, ODAD1, OGG1, OPRM1, OR4C46, OR4F16, ORC4, OSMR, P3H2, PABPC1, PALLD, PANK4, PAQR3, PARP16, PCDH15, PCSK1, PDE7B, PDPK1, PGK1, PIK3C2G, PIK3R1, PIP4K2B, PJA2, PLAG1, PLEKHM2, PLK5, PLS3, PLSCR4, PODNL1, POLA1, POLM, POTEA, PPP1R3E, PRDM11, PRICKLE1, PSMD14, PTBP1, PTBP3, PTPN13, PTPRS, PUS7L, PXN, QKI, RAB39A, RAB43, RAB8A, RABGAP1L, RALGDS, RARB, RARRES1, RBFA, REEP3, RGMA, RNF43, RNH1, ROCK1, RORA, RRM2B, RSPO2, RSPO3, RWDD4, SAMD12, SAMD4A, SCARB1, SCNN1A, SDCBP2, SEMA5A, SENP5, SERTAD2, SERTAD3, SFSWAP, SGIP1, SH3GL1, SH3GLB2, SIRT1, SIRT3, SKOR1, SLC1A2, SLC22A16, SLC38A6, SLC44A3, SLC45A1, SMG6, SMIM14, SMIM29, SMPD1, SNAPC2, SNX18, SPATA16, SPATA31D1, SPIN4, SPRY3, SPRY4, SRSF7, SSR3, STARD9, STBD1, STX4, STYX, SUCNR1, SYNCRIP, SYNE1, SYT1, TAX1BP3, TBX15, TCF7L2, TCTN1, TEF, TENT5A, TEX14, TEX47, TGFBR2, TGOLN2, THAP12, TLE3, TMEM107, TMEM161B, TMEM200B, TMEM74, TMEM87B, TNFSF10, TNS2, TP53BP1, TP53TG3B, TPM1, TPT1, TPTE, TRIB2, TRIM24, TRMT9B, TSC22D3, TSEN15, TTLL11, TXLNA, TXNRD1, UBALD1, UBXN1, UCKL1, UGCG, VAPA, WDR74, WIPF3, YTHDF2, YWHAZ, YY1AP1, ZBTB10, ZBTB2, ZBTB20, ZBTB7B, ZC3H15, ZC3H18, ZDHHC17, ZDHHC7, ZNF410, ZNF436, ZNF716, ZNF92, ZXDA
Column: media-4.txt--Nearest_GeneName

Paper: PMC11042251
